Paper: PMC12076846
Source: Rummagene, which extracts columns of genes from supplementary tables. Genes are given as human symbols even where the study used another organism, and not in the table's order.

Column: 12916_2025_4119_MOESM1_ESM.xlsx-Sheet1-Name
Genes (12): VDAC1, MUC2, ACSL4, TFRC, VDAC2, GPX4, MUC1, IL6, TJP1, SLC7A11, IL18, VDAC3
